Paper: PMC10773921
Gene lists read by software from the paper's tables and supplementary files (Rummagene). Names were converted to human gene symbols, whatever the organism studied; row order is not kept.

Column: Table_5.xlsx-Sheet1-Unnamed_1
Caption: Click here for additional data file
Genes (53): ARID3B ASCL1 CAD CDX1 EBF1 EGR1 EGR2 EGR3 ETV4 ETV6 FOXA3 FOXC1 FOXC2 FOXF1 FOXJ3 FOXP1 GATA2 HES1 HMX3 INSM1 KLF13 KLF15 KLF16 KLF2 KLF4 KLF5 KLF6 KLF9 MAZ MGP MYBL2 NFATC4 NFIC NR2F1 NRF1 PHOX2B POU2F2 RELA RELB RFX1 RFX2 RXRA SNAI2 SP5 THAP1 WT1 ZBTB6 ZBTB7A ZEB1 ZFP14 ZNF148 ZNF449 ZNF454
